Paper: PMC9810587
Gene lists read by software from the paper's tables and supplementary files (Rummagene). Names were converted to human gene symbols, whatever the organism studied; row order is not kept.

Column: 11418_2022_1647_MOESM1_ESM.docx-0-Primer_name
Caption: Supplementary file1 (DOCX 18 KB)
Genes (18): CIDEC GAPDH FAS SLC27A5 LIPE PNPLA2 SLC27A4 SLC27A3 DGAT2 SCD LDLR UCP2 PCK2 SLC27A6 DGAT1 SLC27A2 UCP3 SLC27A1
